Gene lists read by software from the paper's tables and supplementary files (Rummagene). Names were converted to human gene symbols, whatever the organism studied; row order is not kept.

Genes (24): ANXA8, ATP6V0B, BCL2L13, BMX, CYP1A1, EEF1E1, EIF3L, FBXW7, HSPA8, LMAN1, MDM2, MUC13, NDUFA5, POLR1F, PSMD11, RAP1GDS1, RASSF3, RPL10, RPL13, RPS3, TRAF5, TRAF6, YWHAB, ZNF25
Column: 41598_2017_Article_6934.nxml--Gene
Caption: Yeast two-hybrid screening identified 26 proteins as having potential interactions with CSFV NS3 (Table **1**)  The results of the positive clones mating with NS3 BLAST to NCBIATP6V0BRN18STRAF5EEF1E1RPL13BMXMDM2TRAF6RPS3SARSRPL10ANXA8PSMD11EIF3LYWHABCYP1A1HSPA8NDUFA5FBXW7RASSF3RAP1GDS1LMAN1MUC13ZNF25TWISTNBBCL2L13

Paper: PMC5532216
